Paper: PMC10787882
Gene lists read by software from the paper's tables and supplementary files (Rummagene). Names were converted to human gene symbols, whatever the organism studied; row order is not kept.

Column: 10549_2023_Article_7137.nxml-Table_1-High-risk_Genes
Genes (17): BRCA1, MSH6, EPCAM, CDH1, PTEN, APC, TP53, SMAD4, BRCA2, MLH1, MEN1, MSH2, BMPR1A, PALB2, STK11, VHL, PMS2

Column: 10549_2023_Article_7137.nxml-Table_1-Moderate-risk_Genes
Genes (7): CHEK2, NF1, BARD1, BRIP1, RAD51D, ATM, RAD51C
